Paper: PMC6151027 (part 3 of 6)
Gene lists read by software from the paper's tables and supplementary files (Rummagene). Names were converted to human gene symbols, whatever the organism studied; row order is not kept.

Column: 12864_2018_5080_MOESM3_ESM.xlsx-E18-E20_624_AR-DEGs-Symbol
Genes (618): ABCB1, ABCC4, ABCD2, ABCD3, ABCF2, ABHD3, ABHD5, ABLIM1, ACHE, ACMSD, ACOT13, ACOT8, ACOT9, ACOX1, ACP6, ACSL5, ACSM3, ACTR3B, ADAMTS17, ADAMTS5, ADH1C, AGMAT, AGPAT3, AGXT2, AHSA1, AK3, AK6, AKR1D1, ALAS1, ALDH1A1, ALDH1A2, ALDH6A1, ALDH9A1, ALKAL2, AMDHD2, AMT, AMY2A, ANGPTL3, ANKRD9, ANLN, AP1S3, AP3S1, APOA4, APOA5, APOO, ARHGEF18, ARHGEF3, ARL6, ARNT2, ASB9, ASCL1, ASPM, ATAD3A, ATG12, ATOH8, ATP2A2, ATP2B1, ATP2B2, ATP6V1A, ATP7B, AURKA, AZIN1, B4GALT7, BACH1, BAG3, BAHD1, BASP1, BCKDHB, BCL2A1, BCL2L1, BCL2L15, BCL6, BHMT, BIRC5, BPGM, BPHL, BPNT2, BUB1, BUB1B, C1GALT1C1, C1R, C1S, C6, C7, CA13, CA2, CA9, CABIN1, CACNA1D, CAMK2N1, CAPSL, CCN1, CCN2, CCNB2, CCNG2, CD34, CD74, CDC20, CDCA3, CDK1, CDKN3, CENPI, CENPW, CEPT1, CHAC1, CHCHD4, CHEK2, CHODL, CHRNA7, CIAPIN1, CIP2A, CKAP2, CKS1B, CKS2, CLOCK, CMPK1, CNDP2, CNOT6, COCH, COL14A1, COL18A1, COX11, COX5A, CPT1A, CRAT, CRELD2, CREM, CRIM1, CRTC1, CTH, CTNND2, CUL2, CXCL12, CYB5R2, CYCS, CYP1A1, CYP1A2, CYP1B1, CYP8B1, DCBLD1, DDAH1, DDX20, DDX24, DDX47, DDX5, DDX50, DEPDC1, DHTKD1, DHX29, DHX37, DIMT1, DIO2, DIO3, DLGAP5, DMGDH, DNAJA4, DNAJB11, DNAJB9, DNAJC10, DNAJC11, DNAJC21, DNAJC25, DNAJC3, DPH6, DRAM2, DRC7, DRG2, DYNC1I1, DYNLRB2, ECT2, EGFR, EGR1, EIF6, ELL2, ELOVL5, ELP2, EMG1, ENTPD1, EPB42, EPCAM, ERO1B, ESRRG, ETFBKMT, ETFDH, ETNK2, EXOSC2, EXTL3, FABP1, FABP7, FAF1, FAH, FAHD1, FAM217B, FBH1, FBN3, FBXO33, FBXO9, FDXR, FGFR1OP2, FICD, FIGN, FKBP10, FKBP5, FMO3, FNIP2, FNTB, FOXO3, FRK, FST, FZD2, G0S2, G3BP1, GAPVD1, GAS2, GATM, GCDH, GCH1, GCLC, GCNT4, GCNT7, GGACT, GGCT, GIGYF2, GLTP, GLUL, GNL3, GNPNAT1, GNPTAB, GOLGA3, GPALPP1, GPC4, GSTT1, GSTZ1, GTSE1, GUCY1A1, HAAO, HACD2, HAGH, HARBI1, HDAC9, HEATR1, HEBP1, HELLS, HERPUD1, HGD, HIGD1A, HIVEP1, HJURP, HMGB2, HMGCLL1, HMGCR, HMGCS1, HMMR, HOOK1, HPS5, HPX, HSP90AA1, HSP90B1, HSPA13, HSPA4L, HSPA5, HSPA8, HSPH1, HYKK, HYOU1, IAH1, ICE2, IGDCC4, IL13RA1, IL31RA, IL33R, INSIG1, IP6K2, IPO7, IQSEC1, IRF6, IRF8, IRS2, ITFG2, ITGA1, ITPA, IVD, IVNS1ABP, JPH1, KCNK4, KCNK5, KIAA0232, KIF11, KIF15, KIF20A, KIF21A, KIF2C, KIF4A, KLF11, KLF13, KLF9, KLHL3, KMO, KNSTRN, KPNA2, KYAT1, LARP1, LDLRAD4, LEAP2, LGALS2, LIMD1, LIPI, LLPH, LONRF1, LONRF2, LOXL2, LPCAT3, LPIN2, LPL, LRBA, LRRC58, LRRFIP1, LY75, LYAR, LYSMD3, LYVE1, MACROH2A2, MAK, MAP1LC3A, MAP3K7CL, MAP7D2, MAPK6, MARCKS, MASP2, MC5R, MCCC2, MCF2, MCOLN3, MCUB, MED9, MFN1, MFSD2A, MGP, MIB2, MID1, MKI67, MKKS, MLH3, MMACHC, MPP1, MPST, MRAP, MRPL15, MSMO1, MTFR1, MTHFR, MYBBP1A, MYC, NAA15, NAA25, NAALADL2, NAB1, NAV2, NCAM1, NCAPG, NCKAP5, NCLN, NEBL, NEGR1, NEK3, NELFA, NFYC, NHLRC3, NHP2, NKRF, NOC3L, NOLC1, NOM1, NOP14, NOP16, NR0B2, NR1H4, NREP, NRP1, NSUN2, NT5C2, NTRK2, NUDCD2, NUDT14, NUDT15, NUP210, NUSAP1, NXNL2, ODC1, ORC6, ORM1, OSMR, P2RY1, P2RY4, PAH, PAK1IP1, PALLD, PAQR3, PBK, PCBP2, PCYT2, PDGFRA, PDHA1, PDHX, PEDS1, PELO, PER2, PEX6, PHC1, PHKA2, PHLDB2, PIGV, PINK1, PIP4P2, PIWIL1, PKP2, PLA1A, PLA2G12A, PLA2R1, PLK1, PLK4, PLPP6, PMEPA1, PMFBP1, POF1B, POLDIP2, POLR1A, POLR3A, PON2, POP5, POR, PPARA, PPARGC1A, PPFIBP2, PPM1K, PPP1R1B, PPP1R3B, PPP1R3C, PRELID3B, PRKX, PRRC1, PRRC2C, PSMG4, PTPN1, PTPRG, PTTG1, PUS1, PWP1, PXDC1, PYCR2, RAB20, RAB27A, RAB3GAP2, RAB40B, RAB5A, RABGAP1L, RACGAP1, RALGPS2, RASD1, RASGEF1A, RBM43, REEP1, RET, RFT1, RGS2, RHAG, RHEB, RIMBP2, RIOK1, RIOK2, RMI2, RNASET2, RNF128, RRBP1, RRP7A, RSL1D1, RUMY1, SACK1D, SALL1, SAMD11, SAMHD1, SAR1B, SCARB2, SCFD1, SCFD2, SDAD1, SDC2, SDF2L1, SEBOX, SEL1L3, SELENBP1, SERPINA3, SERPINA4, SERPINB10, SERPINF1, SERPINI1, SESN1, SETD6, SETX, SFRP1, SGO1, SH3YL1, SHANK2, SKA2, SLC12A4, SLC13A3, SLC16A5, SLC22A5, SLC25A12, SLC25A16, SLC25A25, SLC25A32, SLC25A4, SLC25A47, SLC25A5, SLC25A6, SLC26A5, SLC2A13, SLC2A2, SLC2A5, SLC33A1, SLC38A9, SLC41A1, SLC44A3, SLC49A4, SLC51A, SLCO1A2, SLMAP, SMARCA5, SMARCD3, SMC2, SMPDL3A, SMS, SMYD1, SNX10, SNX11, SOCS3, SOX17, SOX9, SPDYA, SPTBN5, SRM, SRPRA, SSB, ST6GALNAC2, STC2, STEAP3, STMN1, SUCNR1, SUPV3L1, SYDE2, TACC3, TASP1, TBL1XR1, TENM2, TIMM17A, TIMP3, TM4SF4, TMEM106B, TMEM123, TMEM167A, TMEM200A, TMEM238, TMEM41B, TMEM42, TMEM53, TMF1, TMT1A, TMTC2, TNNC1, TOM1L2, TOP2A, TOX3, TP53RK, TPP2, TPX2, TRAFD1, TSKU, TSLIG3A, TSPO2, TTC13, TTK, TTPA, TTR, TUBB1, TULP1, TXNDC11, TXNRD3, UBE2T, UBE4B, UCHL3, UGGT1, ULK2, URB1, URB2, UROC1, USO1, USP4, USP42, UTP15, UTRN, VAV3, VKORC1L1, VWA8, WDR3, WDR36, WDR45B, WDR77, WWOX, XBP1, XRCC5, YEATS2, YME1L1, YPEL2, ZBTB16, ZFAND4, ZFAND5, ZYG11B

Column: 12864_2018_5080_MOESM3_ESM.xlsx-E18-D1_1591_AR-DEGs-Symbol
Genes (1580): A2M, AADACL2, AAMP, AATF, ABAT, ABCA3, ABCB1, ABCB10, ABCB11, ABCC4, ABCC6, ABCC9, ABCD2, ABCD3, ABCF2, ABCG2, ABCG5, ABCG8, ABHD17B, ABHD5, ABI3BP, ABTB3, ACACA, ACLY, ACOT13, ACOT8, ACOT9, ACOX1, ACOX2, ACP6, ACSF2, ACSL5, ACSM3, ACSS3, ACTL6A, ACTR2, ACTR3B, ACTR6, ACVR2B, ACY1, ADAMTS17, ADCY5, ADD1, ADGRF5, ADH1C, ADIPOQ, ADIPOR2, ADSS2, AFMID, AGA, AGMAT, AGPAT2, AGPAT3, AGPAT4, AGPAT5, AHI1, AHNAK2, AHSA1, AIFM1, AIFM2, AIMP2, AK3, AK4, AK6, AKAP1, AKAP12, AKAP13, AKIP1, AKR1A1, AKR1B10, ALAS1, ALCAM, ALDH6A1, ALG12, ALG8, ALKAL2, ALYREF, AMD1, AMDHD1, AMN, AMY2A, ANAPC13, ANGPTL3, ANK2, ANKH, ANKRD50, ANLN, ANO1, ANTXR1, AP1S3, AP3S1, APMAP, APOA4, APOA5, APOB, APOO, APTX, AQP11, AQR, AR, AREL1, ARFGAP1, ARFGEF2, ARG2, ARHGAP11A, ARHGAP18, ARHGEF10, ARHGEF3, ARHGEF39, ARID1B, ARL8B, ARNT2, ARPC5L, ARPP19, ARSD, ASB13, ASB9, ASCL1, ASF1A, ASPG, ASPM, ASPSCR1, ASS1, ATAD2, ATAD3A, ATAD5, ATG12, ATG13, ATL1, ATN1, ATOH8, ATOSA, ATP13A3, ATP1A1, ATP1B1, ATP1B3, ATP2A2, ATP2B1, ATP2B2, ATP6V0B, ATP6V1A, ATR, ATXN7L1, AURKA, AURKAIP1, AXIN2, B4GALT7, BACH1, BAG3, BAHD1, BAIAP2L1, BARD1, BASP1, BAZ1A, BCHE, BCL2A1, BCL2L1, BCL6, BCO1, BECN1, BHLHE40, BIRC5, BLM, BLMH, BMP10, BMS1, BORA, BPGM, BPHL, BPNT1, BPNT2, BRCA1, BRCA2, BRF1, BRI3BP, BRIX1, BST1, BTG1, BUB1B, C11orf24, C1D, C1QTNF9, C1R, C1S, C6, CA13, CA2, CA5A, CA9, CABIN1, CACHD1, CACNA1D, CAD, CADM1, CALCA, CALCRL, CAMK2N1, CAMK4, CANX, CAPRIN2, CAPSL, CAPZA1, CARNMT1, CAT, CAVIN2, CBR1, CBY2, CC2D2A, CCDC15, CCDC80, CCDC86, CCL19, CCNA2, CCNB2, CCNB3, CCND2, CCNF, CCNG2, CCT2, CCT3, CCT4, CCT5, CCT6A, CCT7, CD34, CD36, CD82, CDC123, CDC20, CDC37L1, CDC7, CDCA3, CDCA7L, CDHR5, CDK1, CDK8, CDKN3, CDO1, CDPF1, CDT1, CDV3, CENPC, CENPE, CENPF, CENPH, CENPI, CENPK, CENPL, CENPM, CENPN, CENPP, CENPQ, CENPT, CENPU, CENPV, CENPW, CEP170B, CEP192, CEP43, CEP55, CEP78, CEP85L, CEPT1, CETP, CFAP36, CFH, CFI, CGAS, CGNL1, CHAF1A, CHAF1B, CHCHD10, CHCHD3, CHCHD4, CHCHD5, CHD2, CHEK2, CHID1, CHMP2A, CHN1, CHORDC1, CHTF8, CIAPIN1, CIDEC, CIRBP, CISH, CKAP2, CKS1B, CKS2, CLDN2, CLDN5, CLIP1, CLN5, CLOCK, CLTA, CMPK1, CNKSR3, CNOT6, COCH, COL10A1, COL11A1, COL14A1, COL18A1, COL1A1, COL1A2, COL24A1, COL5A1, COL6A2, COL8A1, COMT, COPS3, COQ10B, CORO2A, COX10, COX11, COX16, COX18, COX7A2, CPAP, CPED1, CPN1, CPPED1, CPQ, CRAMP1, CREBRF, CRELD2, CRIP2, CRISPLD1, CRTC1, CRYBG1, CRYBG3, CRYL1, CSAD, CSNK1G1, CTNND2, CTPS1, CTPS2, CTSO, CTSV, CUEDC2, CUL2, CXCL12, CYB5R2, CYCS, CYP1A2, CYP39A1, CYP3A7, CYP4B1, CYP4V2, CYP7A1, CYP8B1, DAB1, DAP3, DCAF12, DCAF13, DCAF4, DCK, DCLRE1A, DCPH1, DDB1, DDX20, DDX24, DDX47, DDX5, DDX50, DECR1, DEPDC1, DEPDC1B, DESI2, DGKQ, DGUOK, DHCR7, DHODH, DHTKD1, DHX15, DHX29, DHX37, DIAPH3, DIDO1, DIMT1, DIO2, DIO3, DIS3L, DKK3, DLC1, DLGAP5, DLST, DNA2, DNAAF4, DNAAF5, DNAJA1, DNAJA4, DNAJB11, DNAJB4, DNAJB9, DNAJC10, DNAJC11, DNAJC12, DNAJC2, DNAJC25, DNAJC9, DPF3, DPH1, DPY19L3, DPY30, DPYD, DRAM2, DRC7, DRG1, DRG2, DSCC1, DSTN, DTL, DUS2, DUS3L, DUSP14, DUSP7, DUT, DYNC1I1, E2F1, E2F7, E2F8, EBNA1BP2, ECHDC2, ECPAS, ECT2, EDEM2, EDNRA, EEF2K, EGFL7, EGFR, EGLN3, EGR1, EI24, EIF1AY, EIF2B5, EIF2S1, EIF2S2, EIF3J, EIF4G1, EIF5A2, EIF6, ELL, ELOVL1, ELOVL2, ELOVL5, ELOVL6, ELP1, ELP2, EMC1, EMC3, EME1, EMG1, ENPP6, ENTPD1, ENTPD6, ENTREP1, EPAS1, EPB41, EPB42, EPCAM, EPHX2, ERCC6L, ERGIC1, ERI2, ERP29, ESCO2, ESD, ESF1, ESPL1, ESR1, ETF1, ETFDH, ETNK2, EVA1A, EVI5, EVL, EXD3, EXO1, EXOC5, EXOSC2, EXPH5, EXTL3, EYA3, EZR, F2, F5, F8, FA2H, FAAP24, FABP1, FABP7, FAF1, FAM161B, FAM177A1, FAM234A, FANCA, FANCG, FANCI, FANCL, FARSA, FARSB, FASN, FBH1, FBLN1, FBLN2, FBN3, FBXL12, FBXL3, FBXL5, FBXL8, FBXO22, FBXO25, FBXO32, FBXO39, FBXO9, FBXW5, FDPS, FDXR, FECH, FEN1, FERMT1, FGF19, FGFR1OP2, FGFR2, FHIT, FIGNL1, FITM2, FKBP10, FKBP5, FMO3, FMO4, FN3K, FNDC3A, FNIP2, FNTB, FOXN3, FOXO3, FREM1, FRRS1, FRY, FST, FSTL1, FTSJ3, FUCA2, FXN, FZD2, FZD5, FZD9, G0S2, G2E3, G3BP1, G6PC2, GAB2, GADD45B, GALNT7, GAR1, GAS2, GATD1, GATM, GCH1, GCLC, GDA, GDPD5, GEM, GFM1, GFM2, GGA1, GGCT, GHR, GIGYF2, GINS1, GJA1, GK, GK5, GLDC, GLTP, GLUL, GMNN, GMPPB, GMPR, GNAS, GNB1L, GNL2, GNL3, GNPAT, GNPNAT1, GNPTAB, GPLD1, GPN3, GPR137B, GPR146, GPR155, GPR180, GPSM2, GPX3, GREB1L, GSN, GSTA3, GSTO1, GTSE1, GUCY1A1, H2AZ1, HACD2, HAGH, HAL, HAO2, HARBI1, HASPIN, HAT1, HAUS1, HAUS3, HAUS6, HDAC10, HDAC4, HDAC9, HDLBP, HEATR1, HELLS, HERPUD1, HES4, HGF, HIC2, HIGD1A, HINT1, HJURP, HKDC1, HLCS, HMGCLL1, HMGCR, HMGCS1, HMGN5, HMMR, HMOX2, HNRNPDL, HNRNPH3, HNRNPM, HOOK1, HPS5, HPX, HRG, HSD17B10, HSD17B12, HSD3B2, HSP90AA1, HSP90AB1, HSP90B1, HSPA13, HSPA14, HSPA4L, HSPA5, HSPA8, HSPD1, HSPH1, HVCN1, HYAL1, HYOU1, HYPK, ICE1, ID2, IDH1, IFRD1, IFT52, IFT88, IGDCC4, IGF2BP2, IGFALS, IGSF10, IL13RA1, IL22RA1, IL33R, IMP4, IMPDH2, INCENP, INSIG1, INTS6L, IP6K2, IPMK, IQCB1, IQGAP2, IRF6, IRF8, IRS2, ISM1, ITGA1, ITGB1BP1, ITGB3BP, ITGB5, ITGBL1, ITIH2, ITIH3, ITIH5, ITPA, ITSN2, IVNS1ABP, IYD, JADE2, JAK1, JMJD1C, JUN, KANK1, KCNMB1, KCTD1, KCTD15, KCTD2, KCTD20, KDM3A, KIF11, KIF14, KIF15, KIF18A, KIF20A, KIF23, KIF24, KIF25, KIF2C, KIF4A, KIZ, KLF11, KLF13, KLF15, KLF9, KLHL2, KLHL3, KMO, KMT2E, KNL1, KNSTRN, KNTC1, KPNA2, KPNB1, KYAT1, LAMB1, LAMB3, LAMP1, LBR, LDLR, LDLRAD4, LGALS2, LGALS3, LGALS8, LHFPL5, LHFPL6, LIG1, LIMD1, LIPC, LLPH, LONRF2, LONRF3, LOX, LOXL1, LPCAT3, LRBA, LRP1, LRP2BP, LRPPRC, LRRC17, LRRC39, LRRC59, LRRC8B, LRRFIP1, LSM1, LSM3, LSM4, LSM6, LSM8, LTBP1, LUC7L3, LUM, LY6E, LYAR, LYPLAL1, LYRM1, LYRM4, LYSMD3, LYVE1, MAB21L2, MACROH2A2, MAD2L1, MAK, MAN2A1, MAN2B2, MANBA, MAP1LC3B, MAP2K2, MAP3K7CL, MAP7D2, MAPDA, MAPK14, MAPK6, MAPK8IP3, MARCKS, MARCKSL1, MASTL, MATN2, MBD4, MC5R, MCF2, MCF2L, MCM10, MCM2, MCM3, MCM4, MCM5, MCM6, MCOLN3, MCPH1, MCRIP2, MDK, MECOM, MECR, MED6, MED9, MEF2A, MEIOB, MELK, MELTF, MEMO1, MESD, METAP1, METTL14, METTL23, MFAP2, MFN1, MFSD2A, MGARP, MGP, MGST1, MGST3, MIER1, MIF, MIGA1, MIS12, MIS18A, MITF, MKI67, MKKS, MKLN1, MLEC, MLH1, MLH3, MLIP, MMACHC, MMADHC, MND1, MOB4, MOCS1, MOGAT1, MPC1, MPP1, MPPED1, MPST, MRAP, MRPL12, MRPL14, MRPL23, MRPL27, MRPL3, MRPL38, MRPL53, MRPS22, MRPS28, MRPS31, MRPS33, MRPS35, MSL3, MSRA, MSRB1, MTCL1, MTFR1, MTFR2, MTHFR, MTIF2, MTPAP, MTTP, MTURN, MTUS1, MTX2, MXD4, MXRA8, MYBBP1A, MYC, MYL4, MYO1E, MYO5A, MZT1, N4BP2L1, NAA15, NAA50, NAALADL2, NABP1, NACA, NADK2, NAIF1, NAMPT, NAT10, NAV2, NCALD, NCAM1, NCAPD2, NCAPD3, NCAPG, NCAPH, NCKAP5, NCLN, NDC1, NDC80, NDE1, NDUFAF4, NDUFS6, NEBL, NEIL3, NEK2, NEK3, NELFA, NEMP2, NEO1, NF2, NFKBIA, NHLRC3, NHP2, NID2, NIP7, NIPAL4, NIPSNAP1, NKRF, NLE1, NMD3, NOB1, NOC2L, NOC3L, NOL10, NOL12, NOL6, NOLC1, NOM1, NONO, NOP14, NOP16, NOP2, NOP58, NOS2, NOTCH1, NOVA1, NPC2, NPM3, NQO1, NR1H4, NR1I3, NRDC, NREP, NRP1, NSDHL, NSFL1C, NSMCE3, NSMCE4A, NSUN2, NT5E, NTAQ1, NTMT1, NUBP2, NUDCD2, NUDCD3, NUDT1, NUDT14, NUDT15, NUDT16L1, NUDT4, NUF2, NUFIP2, NUP107, NUP160, NUP210, NUP35, NUP37, NUP42, NUP50, NUP54, NUP93, NUSAP1, NXN, NXNL2, OBSCN, OCLN, ODC1, OGDH, OGFOD1, OGN, OIP5, OLA1, OLFM3, ORC1, ORC4, ORC6, ORM1, ORMDL1, OSBPL1A, OSBPL6, OSGEPL1, OSGIN1, OSMR, OTUD6B, OXNAD1, P2RY1, P2RY4, P4HA1, P4HB, PA2G4, PACRG, PAFAH2, PAH, PAICS, PAK1IP1, PALLD, PAM16, PAOX, PAQR7, PARD3, PARD6A, PBK, PCBP2, PCNA, PCSK7, PCYT2, PDCD11, PDCD2, PDGFRA, PDGFRL, PDHA1, PDHB, PDHX, PDIA6, PDK4, PDSS1, PDZK1, PECAM1, PELO, PEMT, PER2, PES1, PEX10, PEX3, PEX6, PFKL, PGM2, PGRMC1, PHACTR2, PHC1, PHKA2, PHKG1, PHLDB2, PHPT1, PI3, PID1, PIGS, PIGV, PIK3C2A, PIK3CG, PIK3IP1, PIM3, PINK1, PIP4P2, PISD, PITPNB, PIWIL1, PKP2, PLA1A, PLA2G12A, PLAA, PLCXD1, PLEKHA7, PLEKHB2, PLK1, PLK4, PLPP3, PLPP6, PLS3, PLXNA4, PMEPA1, PMFBP1, PNISR, PNRC1, POC5, POLDIP2, POLG2, POLR1A, POLR1E, POLR2E, POLR2L, POLR3A, PON2, POP5, POR, POSTN, POU2AF1, PPA1, PPARA, PPAT, PPDPF, PPFIBP2, PPIF, PPIL1, PPM1K, PPP1R3B, PPP1R3C, PPP1R3E, PPP1R9B, PPP4R3B, PPRC1, PRC1, PRDX1, PRELID3A, PRELID3B, PRELP, PRKD1, PRKX, PRMT3, PRNP, PROC, PROM1, PRORP, PROS1, PROX1, PROZ, PRPF19, PRPF40A, PRR11, PRRC2C, PRRG1, PSAT1, PSEN2, PSMC3IP, PSMC5, PSMD2, PSMD3, PSME3, PSMG4, PTER, PTGDS, PTGER3, PTGER4, PTP4A1, PTPN11, PTPN21, PTPRG, PTTG1, PUS7, PWP1, PXDN, QRSL1, RAB11FIP4, RAB1A, RAB27A, RAB39B, RAB5A, RAB8A, RACGAP1, RAD1, RAD18, RAD23A, RAD51, RANBP1, RANBP10, RANBP2, RANGAP1, RAPGEF1, RAPGEF4, RASA4, RASD1, RB1, RBBP4, RBBP7, RBM15B, RBM19, RBM43, RBM5, RBX1, RCL1, RCOR3, RDH12, RECK, REEP1, REEP3, RERE, RERG, RET, REV3L, RFC3, RGN, RGS2, RHAG, RHEB, RHOB, RHOF, RHOJ, RHOQ, RIF1, RIMBP2, RIN2, RIOK1, RIOK2, RMI1, RNASET2, RND3, RNF11, RNF128, RNF144A, RO60, RPA1, RPA2, RPA3, RPH3AL, RPL18A, RPL22L1, RPN2, RPP25L, RPS12, RPS14, RRBP1, RRM1, RRM2, RRP15, RRP7A, RSL1D1, RTN4, RTN4IP1, RTTN, RUMY1, RUVBL1, RWDD3, RYBP, SACK1D, SALL1, SAMD11, SAP30, SAR1B, SARDH, SAYSD1, SCAP, SCARB2, SCCPDH, SCFD1, SCFD2, SCG5, SCPEP1, SCRN2, SDAD1, SDC1, SDC2, SDCBP, SDF2L1, SEC11C, SEC14L2, SEC22C, SEC31A, SEC61A1, SEC61B, SEC61G, SEL1L3, SELENBP1, SELENOH, SEMA3D, SEMA6A, SEMA6D, SERINC5, SERPINA3, SERTAD2, SETD6, SETD9, SETX, SF3A2, SF3B3, SFRP1, SFRP2, SFXN4, SFXN5, SGK1, SGO1, SH3BP5, SH3RF3, SH3YL1, SHANK2, SHISA2, SHMT1, SHOC2, SHPK, SHROOM2, SHROOM3, SIKE1, SIRT1, SIRT5, SKA3, SKIL, SKP2, SLBP, SLC12A2, SLC13A3, SLC16A1, SLC16A12, SLC16A2, SLC16A5, SLC17A9, SLC1A1, SLC1A4, SLC22A23, SLC25A16, SLC25A17, SLC25A21, SLC25A22, SLC25A25, SLC25A28, SLC25A30, SLC25A32, SLC25A39, SLC25A4, SLC25A47, SLC25A6, SLC26A5, SLC27A4, SLC2A10, SLC2A13, SLC2A5, SLC2A9, SLC38A2, SLC39A8, SLC40A1, SLC44A3, SLC47A1, SLC4A10, SLC51A, SLC51B, SLC52A3, SLC6A12, SLC6A6, SLC7A2, SLC7A5, SLC7A6, SLC9A6, SLCO1A2, SLCO1B3, SLF1, SLIT3, SLMAP, SMARCA1, SMARCA5, SMARCD3, SMC2, SMC4, SMCO4, SMIM3, SMPD1, SMPDL3A, SMS, SMYD1, SNRPA1, SNRPE, SNX10, SNX11, SNX20, SNX7, SOCS1, SOD3, SOX17, SOX9, SPARC, SPATA20, SPATS2L, SPDL1, SPR, SPTBN5, SQSTM1, SRFBP1, SRGAP1, SRM, SRP19, SRPRA, SRSF2, SRSF3, SRSF5, SSB, ST6GAL1, ST6GALNAC2, STARD4, STAT1, STAU2, STC2, STK17B, STKLD1, STMN1, STON1, SUCNR1, SULT1B1, SUPT3H, SUPV3L1, SURF6, SUV39H1, SYDE2, SYNE2, SYNGR2, SYPL1, TACC3, TAF5L, TASP1, TBL1XR1, TC2N, TCEA2, TCEA3, TCF21, TCIRG1, TCP11L2, TEN1, TENM2, TERB1, TERF1, TESC, TET2, TF, TFB2M, TFDP2, TFPI, TFRC, TGFB2, THG1L, THPO, THRSP, TICRR, TIGAR, TIMD4, TIMM17A, TIMP2, TIPARP, TK1, TM9SF3, TM9SF4, TMED10, TMED5, TMED7, TMEM167B, TMEM183A, TMEM214, TMEM238, TMEM243, TMEM26, TMEM33, TMEM37, TMEM41B, TMEM42, TMEM53, TMEM62, TMEM86A, TMPO, TMPRSS6, TMT1A, TMX2, TNFSF10, TNIP2, TNK2, TNNC1, TOE1, TOLLIP, TOMM34, TOMM5, TOP2A, TOP3A, TOR1A, TOR1B, TP53INP1, TP53RK, TPMT, TPPP2, TPRA1, TPX2, TRIM14, TRIM2, TRIM25, TRIP13, TRMT61A, TRPM7, TRRAP, TSEN2, TSLIG3A, TSPAN13, TSPO2, TTC27, TTC3, TTC32, TTC39B, TTC4, TTK, TTLL2, TTPA, TTR, TTYH2, TUBA1C, TUBB, TUBB1, TULP3, TWF1, TWNK, TWSG1, TXNDC11, TXNL1, TYMS, UBE2N, UBE2T, UBE3D, UBE4B, UBLCP1, UCHL3, UCHL5, UCK2, UFM1, UGT1A1, UGT2A1, UHRF1, ULK1, ULK2, UMPS, URB1, URB2, UROC1, USP1, USP10, USP14, USP2, USP4, USP42, USP44, UTP15, UTP4, UTP6, UTRN, VASN, VAV3, VCPKMT, VEZT, VKORC1L1, VRK1, VWA8, WBP4, WDFY2, WDR12, WDR3, WDR36, WDR5, WDR76, WDR77, WEE1, WNT11, WNT5B, WWOX, XDH, XIAP, XPNPEP1, XPO4, XPR1, YEATS4, YME1L1, YPEL1, YPEL2, YPEL5, YRDC, YWHAH, ZC3H15, ZCCHC2, ZDHHC2, ZFAND2A, ZFAND4, ZHX1, ZMYND11, ZNF217, ZNF236, ZNF385B, ZNF410, ZNF462, ZNF608, ZNF622, ZNG1A, ZW10, ZZEF1
